Gene lists read by software from the paper's tables and supplementary files (Rummagene). Names were converted to human gene symbols, whatever the organism studied; row order is not kept.

Genes (2381): MEGF9 TUBD1 LRRC4C TFAP2B TULP3 SLC7A8 IRX5 PIP ADD3 SPOCK1 CCNB1 CXCL11 PLAAT2 NEK2 TKT LDLRAD4 ISG15 HES6 SLC25A22 MAFF H3C7 RHD ACOT7 CCDC74A TPPP HLA-B PLEKHA2 GPX2 OR2M7 ZMYND8 MTFR1 RHBDF1 LRRN2 CDC45 SOWAHC NRBP2 XAB2 FABP4 CSPP1 AGT MAP4K1 SDC1 ELOVL2 LY6E FAM107B TMPRSS2 IRF1 FAXDC2 H4C3 EGR3 ILF3 CYP21A2 CLDN23 GAGE6 PREPL ACACB GAB2 ALOX5 ATXN1 SGCE TPGS2 MAD2L1 TUSC3 EHF XYLT1 CXCL14 NME1 GNG11 ADA2 CKS1B PLPBP STIP1 SLC24A3 S100A6 CDK3 DPT PLXNA2 BOP1 ANOS1 GPRC5C VAMP3 CCL8 NVL ADAMDEC1 RAMP3 LCE1E ALDH3A2 WWC2 SINHCAF S100A14 DDHD2 APOC1 LPGAT1 ANKRD36B FBN1 TIMM17B SUGCT COL2A1 GIMAP4 FCGR1A EGFL6 BMP4 IFIT3 TSPAN3 TCTA RPL10 ABI3 EOLA2 ASB13 FCN3 DHCR24 EFEMP1 THAP12 MX1 ATP8B1 PSME2 RRP15 MAN2A1 TTK TRIB3 GRHL2 FADD HMGB2 KCNE4 SP110 TPD52L1 ISYNA1 MRPL49 TLR5 KLK1 SPDEF OR4M2 TRAPPC9 EIF4G1 PPP1R1A MAN2C1 OR4M1 DSCC1 TANC2 SUSD3 SERPINE2 PLOD3 ZNF281 VDAC3 CD3D CDK1 KCNK12 VASH2 C14orf132 TRIM47 ZZZ3 ADAM18 ANO9 NOTCH2 DNAJC1 SRSF1 ZNF292 ZC2HC1A TUBA4A BCHE LTB MS4A6A ITPRIPL2 HSFX2 SYNE3 PNKP BTN3A2 DNMBP BIK SERTAD3 MBNL2 FOLR1 COLEC12 C11orf16 IGFBP6 LYRM2 OAS3 ADIRF HLA-A ECT2 PPP1R3C GASK1B NR3C1 OASL SLC27A2 SPAG11A EGR1 SEC14L2 THNSL2 PSAT1 SPACA4 AREG UQCRB ID4 H2AC19 SLC35E3 PLSCR1 OSTF1 KIF26B PTPN23 NQO1 PTPN1 MT1G FCMR SORBS2 TNFRSF21 TOX2 AURKB CACNA1H RGS5 CYSRT1 RCAN1 NR2F2 PITRM1 PLEKHB1 TRIM46 SRSF7 PRAG1 MYH11 CAPRIN1 PRKD3 PABPN1L COX7A1 TFF1 ZCCHC4 NFIC PLAAT4 MCCC2 G0S2 SCCPDH MAPK11 CALD1 LGMN MT1X CXCR4 LEPR IFI27 BACE2 TXNDC17 TMC5 NUDCD1 AOC3 TSC22D1 HBB CCNO GNLY PMEPA1 F13A1 TM7SF2 CHMP1B OR4K2 PCDHB2 HSPA2 GLA MACROH2A2 SOX9 UCP2 APOLD1 SLC52A2 MMP3 TOP2A ZNF669 OMD NME4 STK39 CSTA CTSD SMYD3 CSNK1A1 GINS2 SULF2 EIF3H SMIM14 CSRP2 GRIA2 ADORA2A SRSF6 TAS2R8 HOXC8 AGR2 KIT PVRIG MED24 SF3B4 SMARCA4 RNF139 RPS11 CRK PCMT1 BCAS4 PRODH NDN KPNA2 FMO2 ZNHIT2 CORO1B GLIPR1 HOXB2 CFHR1 INCA1 NDRG2 KRT13 SKA2 LIAT1 PPL HLA-G HOXB7 CPD FKBP11 NPY5R SLC12A2 ACADVL GFRA1 TAX1BP3 SSH3 LMO4 TAF1D PDGFRA TCEAL2 CYP26A1 OCEL1 HPN IFIT1 CEL IRAK1BP1 SELENOP PIP4K2B CITED1 CTSK PTPRC USP34 TENT5B ALDH1A3 KCND3 PIEZO1 RBPMS GOT1L1 AKR7A3 NOSTRIN SCG5 C1QTNF5 ECM1 RAB26 MROH6 MRPS17 RET CD14 SELL ZKSCAN4 GBP4 PHB1 PKIA ELF3 PAQR4 QDPR EIF3E PABPN1 FCER1A JMJD8 PLEKHB2 VCAN FBLIM1 KCNT2 OR4C6 CTXN1 GAGE12B ATOSA LAPTM4B MYO1C OR4P4 C4B LMCD1 RABIF H2BC5 LARP4B FLT3LG EPB41L3 LAGE3 MCM3AP MOSPD3 OLFM4 COMP PPFIA1 HLA-DQA2 ZBTB18 FCGRT LIPA N4BP2L2 TSPAN1 IRS1 RNF150 ACTR2 CLEC18A CSTF2T PTPRF DIO2 CAP2 KRT17 LAMB3 HOXB5 SULT2B1 KIF5C ZFP36L1 CMTM7 LPL TMF1 TNS1 BEX3 VAMP2 MRPL15 TMEM45A TLK2 MFAP5 TENT5A KRT6A LEPROTL1 QSOX1 ITGBL1 ENDOD1 DUSP5 CLDN3 IQGAP2 COL17A1 TSPYL5 SLC1A1 TFF3 KDELR3 COL14A1 SECTM1 JMJD4 SNRPN TOB2 RAP1GAP NME5 PIEZO2 MAPK13 STAT1 LILRA5 GZMA GSTM2 CEPT1 BLVRB MDK FOXC1 NBPF15 VTCN1 TAGLN2 MUC16 AQP9 ARL17B CXCL10 BPTF GATM HIGD1A HSPB6 EFNA3 SEMA3G AZU1 BTBD17 BMPR1B IRF8 NDUFB9 DCPH1 CLEC18B ZNF296 CANX DCST1 FDPS EIF4EBP1 RARRES2 PLS3 SYNM KIAA0040 VIM PGPEP1L PFKP STARD3 LGALS9B SPANXA1 HSF4 PSMA7 CD163L1 SSC5D ACSL1 CYC1 THOC2 SERPINA11 SLC2A4 BSG BNIPL FNDC1 A2M WAPL CST2 DEFB104B CYBRD1 PCYOX1 SPATA18 KLF4 GPR17 EVI2B CCNE1 RPL31 GADD45A SPCS1 FGFR2 RTN4 TMSB15B CORO1A CAPN13 RAP2C HOXD4 MAPK8IP3 SMARCA1 SUSD4 NUSAP1 RELL2 COL6A2 TMEM26 CLSTN2 SERHL2 GPC2 SFN MCAM NCAPG TPX2 PLIN2 SOX10 LSM4 HLA-DQA1 TRIM9 PFKFB3 PLBD1 LCE3B TWIST1 HMGB3 TLE1 PTGER4 MINDY1 LYZ SOD2 ENOSF1 PLAU PSKH2 PODN COL9A2 RECK ASF1A BASP1 NUPR2 H3-3B PTPRK SNX31 NOVA1 ANKRD20A1 ATP5MC1 HEY1 MYEOV TBC1D3C EPHX1 OSBPL8 DNAJC12 HOXC9 EIF6 SDF2 MMP9 PLPP3 AMFR VIPR2 CACNA1D USP21 FOXN3 TNFRSF1A OGT FOS HIPK2 VPS13B HLA-DOA TCIRG1 NES MXRA5 SYT2 ESRP1 TCIM YWHAE SELENBP1 SCARB2 UPK3B COG8 GBP1 ARL4A RBM25 CTSC CHML ATP6V0E2 SOCS2 PLCB3 KIF13B NOL3 MB PTPN2 SLC6A4 CPVL WARS1 DPYSL4 TMEM69 PEG3 DSP IGDCC3 MOCOS THBS2 SP140L AKAP13 LY75 SYT13 MMP26 CD68 GIMAP7 ODF1 H2BC26 TYMS SASH1 CCN5 STK17A USP32 SGK1 PANX2 BCLAF1 PPIF COPZ2 KRTAP17-1 ATP13A5 CADM1 POLDIP2 PERP IGL SIGLEC14 CXCL13 NEDD4L EIF5A ITGA2 ANXA13 LAMB1 PLIN4 LEF1 HNRNPD SLC7A7 GOLGA8B NAV1 SQLE CCL2 RPLP1 BRMS1 SPON1 TMX1 PI16 RPLP0 GAL FRMD6 RPS27A GRB7 CEP55 CD52 C12orf57 ATF3 CST4 HMGCR ASS1 APOBEC4 THBS1 MT1H IGF2BP2 UVRAG RNASE1 GPAA1 ELAPOR1 ANGPTL2 HCLS1 ALDOC COMT CCDC8 TSN CHAD CA11 WAC CYP4Z1 OTUB1 CD151 ZNF572 LCAT XBP1 HORMAD1 ARNT2 KCNF1 BRINP2 RPL35A DMRTC1 PRKACB NET1 BCAS1 UQCRHL SMC4 SLC35B1 TMEM158 SDE2 RPS28 FOXA1 CYP2A6 ESR1 EFCAB9 CLDN5 ADH1A COL5A2 MAGEA12 AEBP1 SYT7 TMEM198 RGS2 GSTP1 NCOA3 COL11A1 SLC7A2 TRAF5 E2F2 TJP3 SOX4 NID1 RNASEH2A ID1 SPATA45 PLAAT3 ST6GALNAC2 SYTL2 H2AC20 LENEP GBP2 TMPO MCOLN1 GRIN2D STX16 LYPD6B TNC VPS72 ZNF705B GRAMD2B KRT36 DIDO1 TRIL SPAG16 DYNLRB2 AUTS2 ZNF148 TMSB15A ARHGAP32 TAS2R46 AR PDLIM3 DYNC1LI2 ARID3A UBE2H SLC39A4 NEUROD2 C8orf33 PIGQ C1orf115 C4BPB OR6C65 RND3 ATP6V0E1 ZFP36 MARCKS RASD1 CDH1 BIRC5 ADIPOQ TIMP3 SEZ6L2 CYP4V2 CRMP1 H2AC13 GGT7 TCEAL1 SYNE2 ABLIM3 CYB561 CD34 MYBPC1 KANK4 CPLX1 HAMP LAMA3 FEN1 DONSON FKBP1A PCSK6 SLC6A9 AK4 FZD7 PILRB GUK1 GSK3B TMEM97 HOXC6 MIEF2 BRF2 PVALB GPRC5A SYT14 TSKU SLC22A17 DACH1 USP1 LTO1 ISOC1 PODXL CSAG1 HLA-DOB FCN1 SDHC HEPACAM2 ZNF703 SLC44A4 YWHAZ APOE C6orf62 SLC67A1 DHCR7 HLA-DPA1 CAMP DGAT1 SLC1A4 RPL8 RAB5C RPS15A AKAP1 XAF1 MAL ACSF2 PGGHG CCL3 CTSZ SPEN ATM ARFGEF1 RFC4 EIF5 RAMP1 KLF6 S100A12 ATP5MK FBXL16 ZDHHC11 CSN3 CA1 VWF HEY2 CYTIP GMFB MIS12 KRTAP3-2 PIH1D2 TMEM254 RAD51C INHBC NUDT17 SPATA2L EFEMP2 PSD3 PRAMEF15 AIF1 NDRG1 ACTA2 COL3A1 HBA2 KLK7 AKAP9 SRGN MRPL24 CBR3 NPNT TMEM129 TYMP ERBB4 STC1 PRRT3 EXOSC4 SPINK8 NTF3 IER2 RGS11 CHRDL1 RBM24 GDF6 NHLRC4 UCHL5 TUBB2A MUC4 TMPRSS3 ANK3 SNTB1 MFRP KCNS3 ALG13 SLC39A6 ACKR3 C1orf54 CPE IDH2 TCF7L2 PPP1R12A GLT8D2 CSF3 PLSCR4 NOMO1 OR2T35 GPR152 NSD3 FCER1G TULP2 ASPM PLEK YBX3 TPD52 ARHGAP45 ALCAM RRM1 GRM4 RAB31 LSM1 ODC1 SLC35F3 DUSP10 RPL17 LIMCH1 GML GZMB GDPD3 PSMB9 SPATA24 CDC50B FCGBP TMEM145 ODAD3 ABCA8 ZCCHC24 AGAP4 PROCA1 BRD2 MNDA HOXC10 SBSPON MCL1 GPC3 UBE2C IDUA FAM151A CLU BCL2 SEMA6A NPY1R CRAT INTS4 AK5 ORM1 SULF1 RAPGEF6 GSTM3 ITGB2 BEX4 ADIPOR2 CD44 ABCB9 SIPA1L2 ME3 NOP2 RPLP2 CYFIP2 CHRD KCTD6 MUC1 GRAP NUP107 SCRG1 SLC51A YOD1 GALNT7 RMDN1 TRIB2 SFTPC PPP3CA OR2L2 TCF25 BCAT2 PRRC1 FZD6 NNMT THY1 LGALS3BP TPSB2 TSPAN8 HILPDA MMP2 PDCD4 HOMER2 INSYN2A ZWINT TM4SF1 GPR20 AP2M1 SLC19A2 ELN GATAD1 COX5B CELSR3 KIR2DS1 KCNMB1 LGALS8 ACP5 HSPD1 PAK1 MFGE8 PYCARD MICA CEBPA POLR1B IGF1 SLC35E1 MSLN ACOX1 CTSS CPA4 GRAMD2A TIMP2 OLFML3 MUC2 HMGCS2 PNISR FAP MYBPH LURAP1L COL6A1 ENY2 CRTAP SRARP C8orf34 LTF RAI2 SREBF1 LCN10 AMOT EZR GSTT1 RAB22A RPL23 IFIT5 GHR GPS1 PCDHA8 TIMM13 P4HTM CENPU RNF14 THRSP IRS2 CPXM1 MYLK POLR2E SNX10 IL20RA JUND PCGF2 IL7R CILP COL1A1 LMTK3 IPO9 CILP2 MAFA HLA-DRB4 GRB14 SMOC2 MAPKAPK2 AOX1 LCE1A MICALL2 TNNT1 OTUD6B CLDN9 TPM4 MOGAT2 P2RX4 PLIN1 KIR2DL2 GNL3L H2AC8 GOLGA8A ZBTB38 DDIT4 F11R MT1F ZNF185 MBP INSM1 TOX3 NTPCR MUC20 EFNB2 SCG2 BCAR3 MGST1 TFPI PDAP1 GRP CLDN8 NOTCH4 ENPP5 IER3 DOCK2 POSTN TRIM5 TPST2 AGRN SHC4 FAM3B BEX1 BLVRA GGT1 ETFB PQBP1 DERL1 GALNT10 SOX8 ENTR1 ACOT4 FGG CAV1 IFIH1 SLC30A8 RGL1 TMEM176A HMG20B DDIT4L C4A REX1BD BCAR1 MRPS28 PDE4C NBL1 RPS10 ATF5 LRRC15 TSSC4 DUXA KHDRBS3 CDK19 AIDA ADAM9 CST9L TRIM64B C16orf90 SLC35D1 AMMECR1 AP1M2 SHANK2 TFB2M RNF2 WLS STEAP1 LRRC59 KAZALD1 ERBB2 MYT1 EOMES SERINC2 CEACAM1 HTRA4 STARD10 SLC25A16 ARHGEF6 SYBU CEP350 RPL38 LRRFIP2 OAS1 CTTN SRI MARK1 SCNN1B SYNGR2 DPY19L4 CMC4 TACC1 CAMK1G ASXL2 CFH RAB11FIP1 GPX3 PM20D1 PLAC8 BHLHE41 RIDA MED1 SLCO2A1 STXBP1 TMEM119 NTRK2 DIMT1 STK3 DNALI1 H2AC25 NUDT22 SERPINA1 TRIO AGTR1 VCAM1 HOXC13 CCDC170 C1QB PALM2AKAP2 RAB29 CST6 KIR2DL4 LOX ENPP2 CLEC2B CDC42EP4 CD47 OPN3 TGFB3 DPP3 RPL37A SLC2A10 TCEAL3 SYNGR1 ALB LMO3 OPRPN B3GNT6 PDE8B ASH2L TUBA3D PAPSS2 MYB WNK1 DSG3 KRT14 PTTG1 IKZF3 ST6GAL1 TRIB1 SERPINA3 TMEM63A PAWR CCL3L3 H4C8 ECRG4 PECAM1 PTGER3 INHBB PROX1 WNT5A NUDT21 MAOB PNP LYPLA1 NFIL3 INPP4B DHX40 C1S COL4A5 LACTB2 PAXIP1 MFF CDC25B TGFBR2 PRSS1 TMEM164 PGD ACP6 DDX20 ESF1 BCAS3 CBX2 ZFTRAF1 DDR1 LYN AKR1C1 HOXD8 ACTG1 CCT2 FAM234B FAR2 TGOLN2 FGFR1 VIRMA LRRC17 CCR7 ARMCX1 FGF22 LAG3 SERPINH1 CITED4 RAP1GDS1 SC5D SDC4 INPP5F EPYC POLB ADHFE1 CD46 LDLR CREB1 TPSAB1 IKBKE PDLIM5 FUBP1 RPL14 CASP4 KIF20A EBAG9 IRGM S100A4 SFRP1 TSEN54 CFD DLK1 SLC40A1 FHL1 HSPB1 LAMP5 ITGA3 STARD13 MACROD1 CCN2 CDKN1B IGFBP2 FCGR2A HSD17B11 CAMK2B APPBP2 ANXA1 RPL10A CDC27 CIAO2B CHURC1 USE1 MCM4 TRIM39 SBK1 CALML3 TCN1 MT2A SLC10A5 SMN1 PDE5A PHF20L1 GPX7 AZGP1 BAG4 FXYD1 USH2A TC2N H3C13 KIR2DS4 FAM13A CDK6 CDK11A MLLT11 ARHGEF3 FIG4 IGSF22 CYP4X1 EDEM3 VPREB3 HSPB8 XAGE1B DEFB104A PCBP2 TATDN3 ABCC5 CD164 C2CD4B NKTR KCTD21 NARS2 ORMDL3 ZNF705D SLC31A2 NUTF2 GJA1 ADGRF5 LDOC1 VSIG10L IDH3A RPRD1A UBE2S TNFAIP8 ACKR1 TPM2 CDKN1C ANGPTL4 RABEP1 TTYH1 DSTYK PHGDH LPCAT1 LXN MMD WNK4 ZNF652 NUTM2F KRT5 NDUFS2 DLC1 DDX60 NAT1 NR1I3 C5orf46 TNFAIP6 SHMT2 OR2A1 WDR72 PCNX2 ITGA11 CSF1R CES1 STC2 STAU2 HOXD10 APLP2 RGS22 SUPT6H SSBP2 TMEM260 IFI30 RTN2 STAB1 SHISA2 DEPTOR MRPL13 SCRIB ADGRB1 PRRC2C HOXB6 APOL1 ACOT1 KCNMA1 SFXN1 POLR1F CENPV ANPEP IFT122 CCL19 ZNF707 GMDS MTUS1 SCARA3 RERG SLC7A5 KRT72 PLPP5 NDUFC2 GREM1 ACTA1 CA4 PNPLA7 TMEM132A UGT2B17 SIAH2 PGR CPNE3 SS18L1 C1orf35 NIBAN1 KRTAP4-11 LOXL2 HSPH1 FASTKD3 TGFB2 COL5A1 SLC2A5 HACD3 SERPINB5 SLC6A8 FMOD ASB6 TAT TXNDC5 PHYH MMP11 TOMM20 GTF2H2C_2 JUN FABP12 MZB1 SLC16A3 BNIP3 CENPF HOMER3 OAS2 AIM2 BLMH FSTL3 PPDPF LCP1 BTG3 SDC2 NLGN4X GDF15 ARHGAP9 BARD1 WIPI1 PRKCB SCNM1 GRINA PSMD12 EMG1 ITGB4 LUC7L3 TMPRSS6 CDC42SE1 PHACTR2 TYW2 SULT1A1 RSRP1 SCGB3A1 GPR162 CD247 LAPTM5 NR2F1 BRINP3 LYNX1 PRC1 RPS6KA5 SORBS1 PAAF1 SMARCA2 PAMR1 ASMT TBC1D9 CNBD1 MCM2 ARL5C DUSP1 ZNF274 TMEM64 ACBD3 SIRT7 CSGALNACT1 RPL27A NFIA DHRS2 KRT7 LGALS3 HIPK1 PLEKHF2 OLFML2B LHFPL6 SCAP PISD SLC39A8 ADRA2A FGF3 ATG5 CPA3 CERS2 RHOH SNRPA1 KRT15 SLC11A2 TF PGAP3 MTSS1 CDC37 ITGA6 AKR1C2 TGFBR3 CD55 SCGB2A2 IFI44 FLRT2 UGDH PCBD1 EVA1B GLDC TMEM47 DNAJA4 HSD17B2 CYBA PIGK OSR2 VCF1 AAMDC ALDH3B2 CISH PRKDC GADD45B USP35 SETBP1 IFI35 MLLT6 NUCB1 HELZ2 KRT23 KLK12 BTBD3 SCD GPM6B GABRP EGR2 CAPN2 TNFSF13B UGCG IRX2 ITM2A ARHGAP23 PHLDA1 ATP6V1C1 TRA2A COL11A2 SKAP2 MT1E MTBP C1QA CNFN CEBPD WWOX LYPD2 GRAPL MGP PLA2G7 PAICS PSMB3 NLRP2 LMOD1 NUAK2 CCDC144A CCL4L1 CRABP2 ZFP36L2 PLCG2 CHCT1 CALML5 WBP11 GRPR CRACR2B CCNG2 NFIB CDC42 COL16A1 ATP6V0A4 ABCC12 ING1 TARS2 OXR1 LRP5 MALL NME2 CYBC1 KRT86 CRIP2 UBD THBS4 SLC29A4 IFITM1 SYP PDLIM1 ANKRD46 PUF60 CASK CIMAP1B TRPV6 NHERF2 CLPTM1 REN CGB7 ENO1 ADM PHLDA2 GCGR RPL36A ZNF658 PFDN4 TSPAN6 CFHR4 GOLGA6L6 GPC4 DKK3 EBP PKIB DERL3 CARTPT RBBP8 LENG1 ALOX5AP PRKRA ADGRL4 POTEM CREB3L1 RPS3A HHAT HOOK1 CKB IRX3 DHX9 FGFR3 TPM1 FST KRTAP2-2 FAM25A HBS1L FSCN1 PBX3 SPATA20 CYP1B1 MLF1 SCRN1 IGF1R COL8A1 MS4A7 H1-2 ATP6V0D2 MAP4K4 CGA NDP DCAF10 KREMEN2 TFG GLI3 CA12 CCDC127 FTO CRIP1 ABHD17C GTPBP3 PEX11A GPR52 DEGS2 MAGED2 NKX6-3 SCUBE2 AVPR1B FAS UGT2B28 APOBEC3B PDE4DIP GLRB AKAP8L GOLT1A TMIGD2 ARF1 DCHS1 NEU4 OR4N4 FAM241A LHB RHOF RASSF7 SYNE1 PTPN7 PALLD OAT ACLY FGD3 SHARPIN ABHD2 AKR1C3 WWP1 ASTN2 CKS2 KISS1R GSDMC CLP1 NINJ2 ANG FGF4 S100P SLC5A6 KLK5 NAIP PAM FLVCR1 GCLC SGCB MRGPRF RASA1 DTL RUNX3 RYBP MKX ZNF530 SLC2A3 SLC5A1 PHF23 HOPX MELK GLUL FBXO47 GATAD2B DDX17 APOBEC3G DCN GSDMA TRIM17 COL10A1 KRT80 ECM2 DPYSL3 AP1AR CASQ1 TFAP2A MAP7 SPRY1 CDH11 RCOR3 APCDD1L SAA1 CSAD EPSTI1 H4C15 PLTP KDELR1 ANXA9 SLC27A1 GIPR CASP1 TBC1D10C HGS COL7A1 TMEM82 CCL4 FXYD5 LRP2 MYO1B CCL3L1 CRISPLD2 CRYAB TXNRD1 CLNS1A ADGRV1 LRRC26 HACD1 PSMD3 IL6 CHN2 SNX4 RRS1 MICB KAT6B PHLDA3 ADGRA2 HLA-DMB KRT8 APOD LGALS9 GBP5 NTAQ1 RAC2 OR52N4 OR2T3 NOMO3 DHRS9 CHPT1 DEFB1 CYB5R1 NOX4 HNRNPL QPCT ADORA1 AP3M2 NAV2 BTBD6 SUB1 PI15 SRRM2 MCM10 ISG20 CA2 ABCC8 SERPINF1 FZD4 AIF1L DNAH14 TRPA1 MPDU1 CYP51A1 ALDH1A1 TRAM1 CELSR2 KCNV1 AKT3 RSAD2 DCLK1 LEP ENTREP1 GIMAP5 BBX ARID1A ITPRID2 SGK3 PRSS8 KCTD14 C1orf162 CX3CR1 CORO6 PTGES PCOLCE2 SNCG SH3BGRL NAALAD2 CAV2 FYN HDGFL3 ASPH CCL5 CD48 PSG4 LDHB CALU GJB2 HSP90B1 CDK2 KRTAP9-9 FBXL20 SMG8 TNIK RBCK1 CCNB2 TCAP SH3GLB2 LILRA6 SPAG11B ABI3BP BTBD19 ZNF623 TM4SF18 STEAP3 HNRNPK RHOBTB1 ALOX15B POLR2K PYGL PCDHB8 CELSR1 LY96 MTERF3 HSD17B1 NR1D2 ANO1 F13B PDZK1IP1 SFRP4 ABCC11 NIPAL2 DBNDD1 DCTN4 CYP27A1 TAP1 GSTM4 ZNF160 IL1B FRG1 TXNIP TOM1L1 EDARADD DDX59 GIPC3 BTG2 NUP88 NKD2 CTBP1 PLOD2 MAP2K3 RASGRP1 MATN2 PRELID3B BTN3A3 RMND1 ADAP1 OLFM1 ISM1 MTURN CD2 PTGIS LRRC75B RHPN1 MRPL42 CD7 PCED1B CFB HNMT HGH1 ISLR CYP2J2 C1orf53 TK1 GSDMD ATP1B1 VSIG4 AARD ARHGEF5 UBE2L6 CDC20 RB1CC1 AGAP5 UCK2 H2BC12 IGFBP3 CNTNAP2 RTN1 TMC8 SLC25A36 PMAIP1 STMN1 CD163 SF3A2 MPHOSPH6 RAB38 IDO2 METTL1 TYROBP TMEM102 RPS26 ARHGEF35 HEBP1 ZFYVE21 PTPN13 PTHLH OR2AK2 ANP32E NCALD PTRH2 RGPD4 DDX24 FNDC3B PSPH SEL1L3 SPP1 CCND1 APH1A IGSF1 GAS1 GLRX GGH OR4N2 ASAP3 TSPAN5 ALG8 TERF1 IGSF21 ERBB3 AURKA SAP25 ESPN ACOX2 OR2T11 ELF5 JCHAIN FZD9 PAQR6 CXCL12 RETREG1 ZNHIT6 PLEKHS1 NHERF1 IFI6 GPT2 REEP6 SRPX F12 FAAP20 AKIRIN1 GMFG C3 TAF11 TEAD2 ATAD3C GPR137B SRPX2 CACNA1I H2AC6 MZT2B HLA-DRB1 ITM2C PRKAR1A EMP3 PCSK1 NFKBIZ C1QTNF1 NTN3 PEG10 HES1 FAM222B PDF OR52N1 FCGR2C BEX2 IMPDH2 RETREG2 NELL2 CD6 CFC1 MAOA RMI1 RGS1 SLAMF8 PPID EFCAB11 MAPK12 KCTD12 COBL MGLL THOC3 CHRNA10 GAGE1 ATP2A3 MT1A PROM1 HLA-DMA CD248 TRIM3 RHOBTB3 SPATA31A6 METRN RSPH1 SECISBP2L SNX16 FAM174B DKK1 PITX1 PSME1 ZFAND1 ZNF385B ECPAS PDGFRL GALNT6 HMCN1 UBXN7 CCN1 SYT4 MMP7 EPDR1 CFAP144 AMD1 FZD1 PLPP2 HGD NR4A1 IL17RB MT1B FITM1 SCGB2A1 IFI44L RHBDL1 GCH1 HLA-DRA INSIG1 INHBA ACSL5 PLPP1 SERPINI1 PDZK1 EVL VGLL1 GULP1 FLNB TSPAN31 GPR37L1 ZNF750 TAF1A DEPP1 DDX3X SCRN2 UBE2E3 RAPGEFL1 OR2A42 LRIG1 PFN2 BAG1 JUNB TTC3 BBOX1 TCTN2 PRPF18 UGT2B15 TAF1C GPR18 UNC5A GAS6 SLC26A2 COL4A2 EIF4H PPM1J CHKA DDT ARHGDIA NKG7 RAD21 EFS CXCL9 RHOB MPZL2 TTLL12 SKAP1 MFAP2 EEF1D PCLAF CLGN EXO1 OR2T10 PDE4B SEPTIN4 MED13 GINS1 PTGDS HERPUD1 ENPP4 PRR11 CREB3L4 DUSP14 ABCA3 CCNE2 TM2D2 MRPS30 FAM20B KRTAP4-7 PTER EFHD1 CACNB1 MOXD1 STUB1 FBLN1 EFHC1 PDXK MAPT REEP1 RPL39L SPIN1 AMY1C URI1 ADAMTS1 DUSP6 C1QC CXCL16 HOXA9 EFNA1 GPT RARA CD74 EMP1 PRRG2 PTK2 SMARCD2 KLHL12 HID1 H2AJ FASN FAT1 SLC38A1 ADAM32 CPB1 OR4C11 CRELD1 RCN3 SIDT1 MAP9 SLC25A18 TNFSF10 AGL PPM1H CHI3L1 KAZN WNT9A RBM12B CD37 NFASC AMPH PLAT ATRX STK26 PLVAP AZIN1 DENND1B ANXA3 TAOK1 ALKBH6 PPIAL4G EEF1A2 OSR1 MYC FOLR2 DEGS1 RIPK2 FBXW12 PDPN COL6A3 PADI2 ERLIN2 MYLIP FHL2 CEACAM5 COBLL1 CYB5A KLF9 S100A1 CYP4B1 OR4Q3 FREY1 LRP1 GGA2 HSPA1B SLC30A10 ADRM1 FABP7 TRAF4 GINS4 OSBPL1A FDCSP DNAJC10 COL8A2 TSC2 SCGB1D2 CBLN2 IQGAP1 GEM PPP1R14C SOX11 PITPNM1 SAP30 ADAM12 CST1 CD24 ZNF587 CLMN DCAF4L2 DUSP4 RBP1 NCF1 CPSF1 TAB2 PGM5 STK32B LASP1 ORC6 SEMA3C RPL9 KCNK1 INPP5J SLC27A3 MYL9 SVEP1 ODF4 TCF7L1 CRELD2 HERC6 DDR2 UCHL1 RPS6KB1 UQCR11 RAB17 CEP43 PROS1 SERPINA5 RASD2 FOSB KCNU1 TBX3 CD36 PPP1R12C APRT FBXO2 LUM RBM20 TFAP2C OR4K5 ELP2 SORD SYCP2 S100A8 ATP7B FBLN2
Column: games_v2i2e7_app3.xlsx-phd_cancerknowledge__expert-symbol

Genes (1856): KLF6 TMPRSS2 HNRNPD FGFR2 CX3CR1 SLC39A6 POLDIP2 NEK2 CEACAM5 BHLHE40 LAMB1 HAMP PHF20L1 CENPF LEPROTL1 TNFSF10 LYZ ANPEP AKR1C2 LOXL2 TLR5 VAMP3 PLEKHS1 C8orf34 AGT PEG3 SCRN1 PRRC1 COL16A1 GRAP ADA2 CD164 NLGN4X GPRC5A CD46 HIGD1A OLFM1 SDHC SCGB1D2 LYRM2 ZNF862 DPYD IRX2 APOLD1 SLC25A1 UBE2C MYH11 IRS1 ADIPOR2 DHTKD1 NRIP1 SF3A2 VTCN1 ASXL2 RBBP8 IDH3A TGOLN2 MCM5 MISP ACKR3 ASNS ZNF652 MRPL15 ITGA6 FAIM CFH GSTT1 ATRX ZFYVE21 TTC3 RARRES2 SGCE EBP PTP4A1 NIBAN1 ODF4 MMP3 TNFRSF1A PNISR ARL4C GFRA1 LAGE3 CHI3L1 CEBPA CREB1 MLLT11 PMEPA1 SIGLEC15 SLC25A36 LDLRAD4 ASB13 MTUS1 THBS2 TRIL SEPHS1 FST DPYSL3 SEMA3C NTRK2 CASD1 DUSP1 APRT SERPINA5 FBLN1 MICA TPD52 ZZZ3 MRPS7 COMP MDK PLEKHF2 PPM1H DUSP6 RMI1 MOCOS TYMP FHL2 RBCK1 EFEMP1 HILPDA UFL1 TTLL12 HMG20B MELK RMND1 GAS1 HSP90B1 SCG2 BTN3A3 PTGDS ARID1A CTSC UBE2E3 SORD G0S2 AIF1L KNOP1 CRIP1 RIOK3 PTGER4 AKR1C3 SUPT6H OR2AK2 PRKAR1A ANKRD36B CA12 TMSB15A FBXO47 TMC5 ZNF160 SPON1 ETFB AMPH MAL MAPK8IP3 PTPRM TM4SF1 PISD SOWAHC SHANK2 CCN1 HMGA1 ID1 RGS1 GOLT1A TFAP2A ZNF281 ITGB5 STAU2 BTBD3 STAT1 CD55 OLFML3 CCT2 BEX4 EFEMP2 KLF2 PIGK KLHL12 HGS BLMH TSPAN1 SHARPIN ASPM H4C3 PRKDC SPON2 IGFBP3 MYCBP DNMBP STC2 PLK2 CYP4B1 CLSTN2 GLI3 SBK1 SCARA3 IGL ANGPTL4 ACACB RB1CC1 ENOSF1 MYC CD68 FYN SYNE3 OLFML2A GGA2 PSMB8 HSPD1 RAB22A ZNHIT6 GTPBP3 GALE TMC8 DST LIMCH1 BAIAP2L1 HLA-DMA NR4A1 UCHL1 CHKA ECT2 UBE2H ABHD11 RAD21 ADIRF BCAR3 COL8A2 DNALI1 RAI2 RAB31 TMEM260 EMP3 FZD1 RRM1 FCER1A PIK3R1 COL1A1 E2F2 ZFP36 MEGF9 BASP1 CDC42EP4 GOLGA4 RCOR3 DIDO1 HOXD10 CKS2 CLNS1A ITGB2 ABHD3 CCNB1 SYNE2 TRIM37 TRIM14 COL11A1 UGCG RTN1 TFPI SERPINE2 KAZALD1 CLGN TBX3 STK17A PNP PHF23 CORO1A SS18L1 BSG SLC24A3 CD48 CD3D HLA-DOA ECM1 KCNMA1 TCF7L2 TBL1X EMG1 SRGN LGALS8 TRAK1 KPNA2 TIMP2 MMD RHOBTB1 ORC6 PABPN1 EIF2S3 RPS21 KAT6B NES SSH3 SRI FBLN5 SLC4A7 ESR1 IRS2 TOX4 TRAF4 QSOX1 CEACAM6 PHYH ALDH1A1 BMERB1 STAB1 S100A13 FXYD5 IFITM1 ICAM3 KCNS3 SMN1 CCL4L1 PAICS UBE2J1 FEN1 TRIB1 TSPYL5 NVL CDK19 EIF4EBP1 PDZK1 DCAF10 FBXO2 LETM1 SPDEF HLA-DQB1 NKTR KCNE4 TNIK SERPINA3 SEC14L2 DDX3X ERBB4 SECISBP2L GAB2 ANKRD46 URI1 SIAH2 KRT23 TCIRG1 SETBP1 TSC2 SAP30 NUCB1 SGCB EIF5 KIF20A ANGPTL2 PRKCD IDH2 FAM234B PPFIA1 BLVRA SLC1A1 IFT122 ATP6V0E2 MAOB PGRMC1 SLC12A2 RNASE1 CERT1 SYPL1 FCER1G KIR2DL2 HIPK1 EFNB2 PHGDH MRPS30 OSBPL8 RCAN2 CRIM1 SPATA2L EDARADD CAV1 STARD13 DCAF7 THOC2 FBXW12 APOE SUPT4H1 LRRC17 GLIPR1 DHRS2 STK26 CYP1B1 RETREG2 RACGAP1 AR CD24 COG8 NBPF10 CPA4 SGK1 CADM1 ESF1 CDK1 NECAB3 GMNN FBXL16 ELF1 KCND3 LY6E TLE1 RHOBTB3 DERL3 MAP7 WSB1 IFI44L TMEM176A BNIP3 SCIN EFHC1 F12 SFRP1 PTPRK VGLL4 ANXA1 OPHN1 PRR11 CORO6 EGR1 H2BC12 G6PD VEGFA CEP55 BACE2 DCTN4 C1orf54 SEL1L3 ITGB4 SH3BGRL PLPP1 ARHGEF6 OGT ARF1 ZNF292 KCNK1 CREB3L1 XAF1 SRRM2 AXL WIPI1 NUTF2 DDT DEGS1 KIF13B NUDT22 PBX3 NUDT21 MBP HACD3 DIMT1 EVL SLC2A3 CILP STX16 SRSF1 ELN ASPN LY75 MED13L CRELD2 PCSK6 DHCR7 MAOA MT1F ATP6V0E1 GNL3L AMIGO2 FADD NDRG1 CDKN1C PGK1 HBS1L CRIP2 CRAT SYNE1 NME5 PLXNB1 TPGS2 TFF1 FCMR SPOCK1 SERPINI1 H2BC5 SEMA3G ZNF148 BHLHE41 PAWR ADGRF5 RPS6KA5 NFIC CAVIN1 ZNF185 HPN PADI2 OXR1 A2M RAP1GDS1 ZNF331 FAM3B THY1 GLUD2 PTPN1 P2RX4 ALOX5 THAP12 ECPAS EPS8L1 S100A8 IFIH1 FCGRT TOP2A KRT17 TERF1 NUDT4 TRIB2 ARHGDIA BCLAF1 ABLIM3 TOM1L1 FAM25A FBLN2 RPL38 SRPX BTG2 MBOAT2 HMGCR TBC1D10C PTPN13 TMPO GADD45A SLC35E1 ABCF2 MICAL2 RRS1 MAPK13 SDF2 PSMD12 MLF1 RGS5 FOLR1 PCLAF NBR1 ZFP36L2 UNC13B PALLD ADAM9 PAAF1 PRSS23 MTSS1 TULP3 TFAP2B GPRC5C TULP2 EVA1B IER3 AMD1 CSGALNACT1 PDLIM3 IFI6 C1orf115 ABI3 WFDC2 ACOT4 MAN2A1 MKX SLC6A8 OSR1 COLEC12 RECK CCL5 AKR7A2 PLSCR4 DCLK1 ARL4A C2CD4B YBX3 MAD2L1 NKX3-1 RBM25 IFI30 RPL37A OTUB1 ARFGEF1 OLFML2B MITF TMEM198 DNAJC12 AKAP13 GEM ADORA2A TAOK1 TSPAN6 PTPN23 HEBP1 RABEP1 SFPQ CYBA MFAP5 FMOD PLOD3 KHDRBS3 COL4A2 SNAI2 SLC7A5 HK2 F13A1 LST1 SLC19A2 PCED1B UQCRB GAS7 DMRTC1 CGA TFAP2C SULF1 TCEAL1 ANOS1 NTAQ1 GPATCH8 GBP2 TIMM17B MAFF TFF3 BRMS1 MTFR1 CDC27 XAGE1B MYO6 CCNO TMEM102 HOXC10 UCP2 CASP4 JCHAIN FRG1 GGT1 GSTA4 LGALS9 CPD GMDS LARP1 RBM12B OCEL1 PSMB10 ATP2A3 PLSCR1 BEX1 GJA1 PCYOX1 KIT HOXC8 SPINK8 PRPF4 RIPK2 SLAMF8 DPYSL4 BCAS3 NPY1R HOMER1 USP1 TYROBP GREM1 PIEZO1 AGTR1 ARHGAP32 PITRM1 ZBTB18 ATP13A2 TUBA4A EGLN2 ARHGEF3 PPID CDC37 AOC3 NCOA3 PBX1 ABCC5 HOXB2 TTK ATF5 ST6GAL1 GPC4 PIGQ FKBP4 LRRC59 APPBP2 CLP1 PRSS8 MRPL42 MCCC2 C1QB KRT7 HMGCS2 ADGRG1 IL17RB EGR3 COMT PSENEN ISOC1 NEDD4L TCTN2 AQP3 LMTK3 FLRT2 ITGA2 CD59 FBXL7 BTN3A2 SLC1A4 TACSTD2 NCOR2 BIK FASN FNDC3B PLAT ADRA2A CBR3 CD163 GALNT3 NEDD9 CD7 CACNA1H GHR ARMC1 RPRD1A LPL SUGCT SUSD4 CASK HLA-DOB MAP9 TPPP PSIP1 SCUBE2 HOXB7 TMEM97 GULP1 IGF1 SYNJ2 SMCO4 PRKAR2B DTL TJP3 ATOSA CYBRD1 M6PR SERPINE1 TENT5A H2AC13 TLK2 SPRY1 PYGL RNF14 PVRIG OSTF1 TNFRSF12A PCBP2 SYT7 HOMER2 PLAAT3 NHERF1 STARD3 MARCKS PLEKHB1 RRAS2 TUSC3 PLPP2 TMIGD2 ZNF274 C6orf62 ZCCHC24 IRF1 KRT15 CSPP1 PDGFRA EIF5A EEF1A2 CIAO2B SERHL2 PLIN1 PRELID3B MAP2K3 TIAM1 TRAM1 TRIM64B SNRPA1 FMO2 SCRIB CPNE3 HLA-DQA1 H4C15 SLC26A2 IFI35 MUC1 NRBP2 WLS SCD GAGE1 CTTN SLC35E3 APOD DLC1 TSPAN3 GLT8D2 CCL4 CELF2 C1S HSPB8 MZB1 KITLG LAMA4 LDHB FUBP1 ACP5 KDM4B VDAC3 NAMPT PQBP1 ACBD3 PLOD2 GDPD3 CCL2 ABI3BP YWHAZ FZD6 GTF2H3 PIP4K2B PERP ALG8 RAPGEF6 RASD1 PAQR4 TEAD2 FGFR3 EOMES WNK1 GDE1 PDE4C IGFBP6 HLA-DPA1 RAP2C LOX XBP1 ACTR2 USP33 KIR2DS1 TMPRSS3 DUSP14 EBAG9 PPP1R3D CNN3 GATA2 SH3GLB2 PSPH LDOC1 ARL5C SOCS2 CNN1 IGF2BP2 GSE1 AIF1 ATP5MC1 CXCL12 STXBP1 DCPH1 RAB5C DUSP5 NAV2 DPY19L4 WAPL ADAM12 LRRC4C CITED4 RAE1 C3 LXN TOP1 FAM222B CREB3L4 DCN TXNIP MBNL2 COL3A1 DDHD2 CEP43 MAPT HBB ENO1 CCL3L3 TMED2 NOVA1 SIK3 LAPTM5 SIDT1 SMC3 CXCL14 PRC1 PDAP1 CDH5 TACC1 NARS2 SLC39A8 SLC44A4 ME3 TNNT1 CD36 CPA3 KDELR3 AKR1C1 CNTN2 FHL1 EDEM3 FDCSP GBP1 MFF EPS8L2 DKK1 TCF7L1 CTSS ENY2 H2AC25 ESRP1 EFCAB11 EVI2A INHBC FAXDC2 RUFY3 KRT86 KCNK15 ASMT PTPRF AQP9 MCF2L FASTKD3 ITM2C SYBU PHLDA2 IGSF21 SCNN1B GRIA2 REX1BD ZFP36L1 HOPX FOS F11R FOSB GALNT10 AP2B1 DEGS2 SREBF1 TC2N PRPF18 SMARCD2 USP21 DUSP4 OR2T3 CSNK1A1 HCK INPP5F RGS2 LOXL1 LPCAT1 CAV2 TRA2A FCGR2A PHACTR2 PROS1 PLAAT4 ZFAND1 TSPAN15 CMC4 LCP1 CHPT1 HLA-A ALCAM RET CD6 RPLP1 MCM4 RAB29 PDGFD TPSB2 RYBP PRODH OAS3 IQGAP2 RASA1 PPDPF DICER1 S100P ASS1 SLIT2 CCN5 CDC42BPB RAB27A PBX2 COL14A1 STK39 COL5A2 TMEM132A SMARCA2 GCH1 BAG1 AMFR SNX4 DDX60 OR2T10 RAD51C FZD7 AKAP8L MRPL48 FAM151A ING1 TM7SF2 ATP8B1 MMP7 SYCP2 CBR1 RBM20 AKAP1 LAMA2 SNX10 WASL SERTAD3 CAPRIN1 PIP TCF25 GATAD1 TP53I11 RSRP1 MB NAA38 IL13RA1 MAPRE1 TBL1XR1 INHBA C4A TMEM26 MED1 TSPAN8 PAXIP1 PCMT1 GIMAP4 SMARCC1 TSKU NUSAP1 RPL10 EOLA2 HIPK2 PDE4B MCM2 PSD3 MMP2 CDC25B TMX1 POLR1B TAT CD44 ANO1 WDR26 LMO4 GINS1 KCTD21 AP3D1 RESF1 ANK3 PTER NEU4 FAM13A H2AC19 TREM2 MFAP2 PALM2AKAP2 XRCC2 CTBP1 PTN METTL1 CORO1B OPN3 PFKFB3 SFRP4 CENPU MRPL24 CCL8 CELSR2 SRSF6 HBA2 THBS1 MTF2 WARS1 NNMT WNK4 PIK3C2B NOL3 ARHGAP45 RBP1 PGD CFB HCLS1 PSG4 ADAM18 COBLL1 ATM FAP SUB1 DAB2 SQLE KCTD12 GSTM2 APOBEC3G AKAP9 SLC35B1 OAS2 MRPS17 FGF4 FIG4 NUP107 SPATA18 GIMAP6 EHD2 AGAP4 COBL NDN EPHX1 CEP350 KCTD6 ALDH3A2 FCGBP INSIG1 HLA-DRB4 TNFAIP3 EVI2B SEZ6L2 DPT MPDU1 ECM2 CGB7 TNFAIP6 TBC1D9 YWHAE S100A4 ID4 FTO CHPF2 TAGLN2 PLAUR TAS2R13 ZNF385B TNFAIP2 FKBP11 SPEN S100A1 PANX2 SLC7A8 ATP6V0A4 SKP2 NUP88 FABP12 DKK3 GPX3 AAMDC RPL39L DEPP1 GIPR UGT2B15 PPP1R3C CCND1 MRPL12 PRKACB CDKN1B HSPB1 RBPMS PLEK FAM20B VWF CD2 CDH11 WBP11 KCNV1 LRRFIP2 NME1 CLDN3 DDX24 POLR1F PFN2 MTURN NAT1 PDE4DIP SOX10 NR1I3 PLVAP ACLY PPP1R1A NFIL3 GSTM3 TENT5B NDP ATF3 SNCG PRKD3 CISH THBS4 MYLK SLC25A16 ZNF136 RNASE4 UCKL1 TNC GINS2 ILF3 ZMYND8 RETREG1 ARHGEF35 LMCD1 TAP1 CASP1 HES1 STARD10 CD14 HOMER3 LHX9 MACROH2A2 CITED2 LAPTM4B RAB17 NID2 KRT8 S100A14 CEBPD FOXN3 SGK3 CKB CSTF2T CNFN PCBD1 SMARCA4 MYO1C RPL27A CDH1 TPSAB1 CD163L1 GRIN2D APOL1 MAP4K4 MPZL2 SOX4 COL17A1 JUNB PROM1 DNAJC1 HELZ2 HLA-DRB1 SDC4 TRAK2 ZP3 PLAGL1 MALL TFG ITM2A H3-3B SMYD3 OR4K5 EXOSC4 COL5A1 MS4A6A H2AC6 COL6A1 AGL EGR2 MRPS12 GLUL TCN1 SEH1L ITPRIPL2 PLBD1 N4BP2L2 HNMT NR3C1 RPL8 NCAPG LGALS9C PDLIM1 IFIT3 HOOK1 ADAMTS1 LRP1 AIDA CCL3L1 NINJ2 BCAM SLC31A2 GOLGA2 SMARCA1 ALOX5AP PLAAT2 IFIT5 LTB DENND1B NOP2 MT1E TMEM45A CD74 RGCC PLXNA2 EZR DONSON MCM3AP CPE NELL2 TMF1 RND3 ISG20 SLC27A3 TAB2 RPLP2 SLC35D1 DEFB1 MMP11 VCAM1 CDC20 AZIN1 IGFBP2 CLEC18B ZWINT TP53INP1 TSPAN5 TPD52L1 ST6GALNAC2 MANSC1 CAP2 MICB GADD45B ADORA1 LYPLA1 PTP4A2 METRN SLC5A6 NET1 ATP1B1 CRK BLVRB NFIB TRIO COL6A2 WASHC5 LUC7L3 GLA MAPKAPK2 MX1 SORBS2 TOX3 TSC22D1 TRIM17 SC5D PKN2 MCAM HSPH1 PAM RFC4 LTF TM2D2 TAF1D PECAM1 VCAN OSR2 ASPH BCAT2 ACSL1 ACP1 UBD CD52 CXCL13 KIF5C LDLR PEG10 SORBS1 IPO9 FGFR1 GRPEL1 MACROD1 DPM2 C2CD2 SPAG16 GRAMD2B BARD1 REEP1 SLC27A2 EHF LEF1 HSPA2 BRINP2 PPP1R12A CLMN ADM NAALAD2 TGFB1I1 BTG3 AP1AR CYP51A1 CRYAB INSR SDC2 AKT3 CDV3 TRAF5 HERC6 CXCL10 ERLIN2 FKBP1A FAT1 GSTP1 PCDHB8 IQGAP1 COL4A1 SAC3D1 MT1X PLIN2 PILRB ZNF750 RPS11 STIP1 ITPR2 MTERF3 SOX9 MYO1B MT1G TCIM CHURC1 DDX17 LRP2 RCAN1 SP110 CHAD STEAP3 GALNT6 CSRP2 SSBP2 SRSF7 DBNDD1 SLC5A1 PYCARD RAMP1 SPANXA1 AOX1 CARD10 RMDN1 C8orf33 CPB1 LHFPL6 WWOX CLDN23 ADAM32 GRP CLPTM1 EFS MZT2B SERPINA1 H2AC8 GREB1 INPP4B ALDOC TIPARP PRSS1 ACOX1 TGFBR3 TRIB3 IRGM DUSP10 NOTCH2 UBE2S DSP CLDN5 ENC1 CTSD AP1M2 AARD SHMT2 TAF11 TF GSK3B JUN PLEKHB2 UCHL5 ACOT7 IGSF1 SCGB2A2 PRDX2 AKIRIN1 OXTR MYLIP SPATA20 LAMP1 ABCA8 CDC42BPA INTS4 NEUROD2 OR2A42 SKAP2 DYNC1LI2 KIAA0040 ERBB2 ANP32A ELOVL2 PSMA7 TPM1 GAS6 GLRX TIMM13 CYB561 HDGFL3 TXNRD1 LEP FBN1 IMPDH2 ABHD2 MMP9 NID1 IFI44 ASF1A APH1A SDC1 MDM4 PTPN2 ZC2HC1A UNC5A DERL1 SCARB2 KLK7 AMMECR1 ISG15 SULT1A1 ANXA9 SASH1 CANX CHRDL1 MIEF2 STC1 AMOT PLPBP MRPL13 C1QA ATF1 CXCL9 SMOC2 FRMD6 HMGB3 CTSK RGL1 PPL HSPA1B RCN3 KLF9 LSM4 KANK4 MPC2 DNAJC10 RHOH COL9A2 CACNA2D2 RNASEH2A BNIPL UBN1 IGFBP5 PHB1 TOX2 C1QTNF3 SLC11A2 PTGER3 CYTIP USP34 STEAP1 ASAP3 ALDH3B2 PDZK1IP1 ZC3H7B JPT1 NQO1 SLC39A4 CSTA DPP3 FOLR2 DACH1 S100A6 COL10A1 CEPT1 LY96 PTGES VSIG4 AGRN CST4 LRRC15 WNT5A IER2 TMEM254 SMC4 DHX9 LTO1 PPP3CA ZNF587 SON FILIP1L ATP2B1 CACNA1D UGDH GGH RIDA TFPT TGFB3 TKT ADRM1 TYMS RAC2 TACC2 XYLT1 ERBB3 CRABP2 HSD17B11 CLEC2B FRZB GABRP MICALL2 ACSF2 PDCD6 CALD1 UBE2M HEY1 CLU DCHS1 TCEAL2 GRAPL CCNG2 SAA1 C16orf90 ACOX2 USP14 SPP1 BMP4 ENPP1 ITPRID2 NDRG2 ABCA3 DEPTOR CKLF GOLGA8A VAMP2 KRT14 GCLC PLAU GPS1 IL1R1 SLCO2A1 RFTN1 CD53 PSMB9 CDKN1A TASOR2 SPIN1 ELF3 KLK5 EIF4G1 ATP7B ZNF44 WAC ACADVL CA2 CELSR1 ENDOD1 PDLIM5 SLC52A2 CSAD IFI27 POLR2E CD47 ANXA3 TNS1 PDXK SLC2A10 BTBD19 USP13 RAB11FIP1 ADIPOQ ATP6V1C1 MAST4 PREPL SOD2 ZNF705D QDPR AZGP1 AP3M2 B3GNT6 RTN2 NCOA7 IRX5 HNRNPL POLD4 NR1D2 TNFSF13B ALG13 APLP2 COPZ2 IFIT1 UVRAG GDF15 UBXN4 ITFG1 RPL31 FOXC1 PPIF CRISPLD2 GPC1 RPS10 ACSL5 ATG5 TPM4 PTMS CCL19 TMEM164 TMEM176B TIMP3 MAP1B CALU ENTREP1 RASGRP1 PXDN REL WWC2 TPST2 GOT1L1 SERPINA11 SSPN MED24 VPS13B UBXN7 IGF1R LAMA3 LARP4B SECTM1 CELSR3 SCGB2A1 PGAP3 PIEZO2 OR2T11 TSN PGGHG H1-2 NME2 SFXN1 INHBB ISYNA1 ITGA3 ENPP4 ASH2L FBLIM1 KRTAP4-11 ACADSB TOB2 PTGIS ATXN1 CDC42 UBE2N TRIM5 UCK2 HLA-DRA TNFAIP8 USP32 PFKP GOLGA8B KAZN BEX2 AGR2 ABCG1 EDNRA CYFIP2 BBX MAFA SF3B4 AUTS2 VDAC1 BCHE CBLN2 CAMK1G PTBP1 GALNT7 FABP4 TWIST1 CSF1R ARNT2 UQCRHL PRRC2C COL15A1 TNFRSF21 ROBO1 GMFB CXCR4 CA4 UBE2L6 LURAP1L LTBP1 FAS MNDA APOC2 HOXC6 ITGBL1 NBL1 SMG8 GRINA PTTG1 FLNB BGN KRT5 PMAIP1 ALDH1A3 GMFG PDCD4 HOXD4 OSBPL1A BPTF AREG LCE3B PAPSS2 SLC7A2 EML2 MPHOSPH6 ZBTB38 TUFT1 ELAPOR1 ADGRL4 LYN NR2F1 SYNM MYL9 WWP1 TWF1 MFGE8 IRF8 PODXL TAS2R8 IL6ST ENPP2 FRY STMN1 COL4A5 HERPUD1 CTSZ KLF4 ACKR1 GPR137B IFI16 MED13 EIF3H ATP6V0D2 CYC1 GTF2E2
Column: games_v2i2e7_app3.xlsx-no_expertise-symbol

Paper: PMC4307816
